Paper: PMC6553745
Source: Rummagene, which extracts columns of genes from supplementary tables. Genes are given as human symbols even where the study used another organism, and not in the table's order.

Column: pone.0217813.s005.xlsx-classifiers_detect_gene_imprint-Unnamed_2
Caption: [64]. Number of classifiers successfully detected gene as imprinting shown in Table 6 and **S5 Table**  Classifiers successfully detected the gene as imprinted.(XLSX)  Click here for additional data file
Genes (27): KRT7, RTL1, CDKN1C, PON3, C1R, PTGDS, SNRPN, NAP1L5, PEG3, GNAS, PEG10, C1S, DLK1, IGF2R, PPP1R9A, PLAGL1, SLC2A2, ALDH8A1, AS3MT, CDA, OOEP, RDH16, APCS, BEGAIN, AOX1, DIRAS3, PHLDA2
